Paper: PMC9362144
Gene lists read by software from the paper's tables and supplementary files (Rummagene). Names were converted to human gene symbols, whatever the organism studied; row order is not kept.

Column: 10096_2022_Article_4478.nxml--GENE
Caption: of risk associations (p value of 1 × 10−5 to 8 × 10−6) in 8**4**  Association evidence for 16 SNPs at 9 loci in GWAS (G2 vs. G3)WDR78FAM178BATP2B2SCLT1MNX1TPCN2UTP20SLC28A1FOXN1
Genes (9): ATP2B2, DNAI4, FAM178B, FOXN1, MNX1, SCLT1, SLC28A1, TPCN2, UTP20
